Paper: PMC11341789
Source: Rummagene, which extracts columns of genes from supplementary tables. Genes are given as human symbols even where the study used another organism, and not in the table's order.

Column: 41598_2024_Article_70514.nxml-Table_2-Gene_names
Genes (46): ACE, ADAMTSL4, ADIPOR1, AGBL2, ANGPT1, ANKRD11, C5, CC2D2A, CDAN1, CENPF, CFAP65, CFTR, DCLRE1B, DEF6, DNAH9, ESPN, F13B, FLG, GAS2L2, HHATL, HIP1, INO80, IRF2, KANSL1, LDLR, LRP4, MASP2, MCM4, MTCL3, MUC5B, NACAD, NLRC4, ODAD2, PDE4A, PKD1L3, PRDM16, RANBP2, SLC47A1, SLC4A2, SMARCA4, SRC, STAT2, TCN2, TLR4, TOP2B, VPS45

Column: 41598_2024_Article_70514.nxml-Table_3-Gene
Genes (11): ABCA7, CCNO, DNAAF19, DNAH1, DNAH11, DNAH5, DNAH9, GAS2L2, RAD51AP2, SPAG1, STK36

Column: 41598_2024_70514_MOESM1_ESM.xlsx-S1-Supplementary_Table_S1_List_of_candidate_genes_included_in_the_panel
Genes (1154): ABCA7, ABCB7, ABCB8, ABCG5, ABCG8, ABI3, ABO, ACD, ACE, ACE2, ACP5, ACTB, ACTG1, ACTL6A, ACTL6B, ACTN1, ADA, ADA2, ADAM17, ADAMTS1, ADAMTS13, ADAMTS15, ADAMTS3, ADAMTSL4, ADAR, ADCY4, ADIPOQ, ADIPOR1, ADIPOR2, AGBL2, AGT, AGTPBP1, AICDA, AIM2, AIRE, AK2, AK5, ALAS2, ALDH7A1, ALG6, ALOXE3, ALPI, ANAPC4, ANGPT1, ANKAR, ANKK1, ANKRD11, ANKRD26, ANKZF1, ANPEP, ANTXRL, AP1S3, AP3B1, AP3D1, APOA1, APOA2, APOE, APOL1, AQP3, ARHGAP31, ARHGEF1, ARHGEF38, ARID1B, ARL11, ARPC1B, ASAH1, ASZ1, ATAD5, ATF3, ATG16L1, ATG5, ATM, ATN1, ATP11A, ATP5PO, ATP6AP1, ATR, ATRX, B2M, B4GALNT3, BACH2, BAIAP2L2, BCAR1, BCL10, BCL11A, BCL11B, BCO1, BECN1, BLK, BLM, BLNK, BLOC1S3, BLOC1S6, BRAF, BRCA1, BRCA2, BRF2, BRIP1, BTF3, BTK, BTN2A1, BUD13, C1QA, C1QB, C1QBP, C1QC, C1QTNF6, C1R, C1S, C2, C2orf42, C3, C3AR1, C4A, C4B, C4BPA, C4BPB, C5, C5AR1, C5AR2, C6, C7, C8A, C8B, C8G, C8orf48, C9, CACHD1, CALCR, CARD11, CARD14, CARD8, CARD9, CARMIL2, CASP1, CASP10, CASP3, CASP8, CAVIN1, CBL, CC2D2A, CCBE1, CCDC107, CCDC39, CCDC40, CCDC60, CCHCR1, CCL2, CCL3L1, CCL5, CCND1, CCNK, CCNO, CCPG1, CCR2, CCR3, CCR5, CCR7, CCR9, CCT8, CD14, CD19, CD207, CD209, CD244, CD247, CD27, CD28, CD3D, CD3E, CD3G, CD4, CD40, CD40LG, CD46, CD55, CD59, CD70, CD79A, CD79B, CD81, CD8A, CD93, CDAN1, CDC42, CDCA7, CDK9, CDKN2A, CDYL, CEBPA, CEBPE, CENPF, CEP97, CES2, CFAP161, CFAP298, CFAP300, CFAP65, CFAP69, CFB, CFD, CFH, CFHR1, CFHR2, CFHR3, CFHR4, CFHR5, CFI, CFP, CFTR, CH25H, CHD7, CHEK2, CHRND, CIB1, CIITA, CILP, CIMAP2, CLCN7, CLEC2D, CLEC4M, CLEC7A, CLPB, CLU, CMPK2, COG6, COL7A1, COL9A3, COLEC11, COPA, CORO1A, CPT2, CPXM2, CR1, CR2, CRAMP1, CREBBP, CRP, CSF2RA, CSF2RB, CSF3R, CTC1, CTLA4, CTNNBL1, CTPS1, CTSB, CTSC, CTSL, CX3CR1, CXADR, CXCL8, CXCR2, CXCR3, CXCR4, CXCR6, CYBA, CYBB, CYBC1, CYCS, CYP27A1, CYP2B6, CYP3A43, CYP4F8, DAG1, DBR1, DCDC1, DCLRE1B, DCLRE1C, DDX1, DDX11, DDX41, DEF6, DEFA1, DGAT1, DGKE, DHFR, DHX58, DIAPH1, DICER1, DIPK2B, DISP3, DKC1, DLX3, DMBT1, DMD, DMXL1, DNAAF1, DNAAF11, DNAAF19, DNAAF2, DNAAF3, DNAAF4, DNAAF5, DNAAF6, DNAH1, DNAH11, DNAH5, DNAH9, DNAI1, DNAI2, DNAI4, DNAJC21, DNAL1, DNASE1L3, DNASE2, DNMT3B, DOCK2, DOCK8, DOP1B, DPP4, DPP7, DPP9, DRC1, DRC2, DRC4, DSCAM, DSG1, DSG2, DTNBP1, DUOX2, DUS2, EFL1, EFNA4, EGFR, EIF2AK3, EIF3M, ELANE, ELF5, EMC9, ENPP7, ENTPD2, EP300, EPCAM, EPG5, EPO, ERAP2, ERBIN, ERCC2, ERCC3, ERCC4, ERCC6L2, ESPN, ETV6, EXTL3, F11, F12, F13A1, F13B, F5, F7, F8, F9, FAAP100, FAAP24, FADD, FANCA, FANCB, FANCC, FANCD2, FANCE, FANCF, FANCG, FANCI, FANCL, FANCM, FAS, FASLG, FAT4, FBLN2, FBRS, FBRSL1, FCER2, FCGR2A, FCGR3A, FCHO1, FCMR, FCN1, FCN2, FCN3, FERMT1, FERMT3, FEZ1, FGA, FGB, FGFR4, FLG, FLI1, FLNA, FLNB, FOLR1, FOXI3, FOXM1, FOXN1, FOXP3, FOXP4, FPR1, FPR2, FRY, FSD2, FURIN, FUT2, FYB1, FYCO1, G6PC1, G6PC3, G6PD, GALNT5, GAS2L2, GATA1, GATA2, GBA1, GC, GFI1, GFI1B, GIGYF1, GINS1, GLRX5, GNA12, GNAQ, GNE, GOLGA3, GON4L, GP1BA, GP1BB, GP9, GPATCH3, GPR183, GRIP2, GTF2E2, GTF2H5, GUCY2C, HAVCR1, HAVCR2, HAX1, HBB, HDAC6, HELLS, HFE, HHATL, HIP1, HLA-A, HLA-B, HLA-C, HLA-DPB1, HLA-DQB1, HLA-DRB1, HLA-G, HMOX1, HNF1A, HNF1B, HNRNPA1, HNRNPK, HORMAD2, HOXA11, HPS1, HPS3, HPS4, HPS5, HPS6, HRAS, HSD17B14, HSPA5, HSPA9, HTR2A, HTRA2, HTRA3, HYDIN, HYOU1, IARS1, ICAM1, ICAM5, ICOS, ICOSLG, IDE, IFIH1, IFITM3, IFNA1, IFNA10, IFNAR1, IFNAR2, IFNE, IFNG, IFNGR1, IFNGR2, IFNL3, IFNL4, IGLL1, IKBKB, IKBKG, IKZF1, IL10, IL10RA, IL10RB, IL12B, IL12RB1, IL12RB2, IL17A, IL17F, IL17RA, IL17RC, IL18, IL18BP, IL1RN, IL2, IL21, IL21R, IL23R, IL2RA, IL2RB, IL2RG, IL3, IL36RN, IL38, IL4, IL4R, IL6, IL6R, IL6ST, IL7, IL7R, IL9, ILF3, INO80, INSR, INVS, IRAK1, IRAK4, IRF1, IRF2, IRF2BP2, IRF3, IRF4, IRF5, IRF7, IRF8, IRF9, IRGM, ISG15, ITCH, ITGA2, ITGA2B, ITGA8, ITGAL, ITGAM, ITGAV, ITGB2, ITGB3, ITK, ITPKB, ITPKC, IVNS1ABP, JAGN1, JAK1, JAK2, JAK3, KANSL1, KANSL1L, KARS1, KCNA5, KDM1A, KDM6A, KHDRBS1, KIAA0319L, KIAA0408, KIF18A, KIF23, KLF1, KLF2, KMT2A, KMT2D, KPRP, KRAS, KRT18, KRTAP5-9, LAMTOR2, LAPTM4B, LAT, LCK, LCT, LDB2, LDLR, LIG1, LIG4, LILRB1, LIPA, LOXL3, LPIN2, LRBA, LRP4, LRRC8A, LTA, LVRN, LY6E, LYN, LYST, LZTFL1, LZTR1, MAD2L2, MAGEC3, MAGT1, MALT1, MAN2B1, MAN2B2, MANBA, MAP2K1, MAP2K2, MAP2K3, MAP3K14, MAP3K15, MAP3K8, MAP6, MAPKBP1, MAPT, MARK1, MASP1, MASP2, MASTL, MAT2A, MBL2, MC2R, MCCD1, MCIDAS, MCM4, MECOM, MED12L, MED13L, MEFV, MET, METTL22, MFN2, MICA, MICB, MIF, MIS12, MLH1, MLKL, MLPH, MOGS, MPL, MPLKIP, MPO, MRAS, MRC1, MRE11, MRTFA, MS4A1, MSH2, MSH6, MSN, MST1R, MTHFD1, MTMR8, MTPAP, MUC3A, MUC5AC, MUC5B, MVK, MX1, MX2, MYD88, MYEOV, MYH9, MYO5A, MYO5B, MYSM1, NACA, NACAD, NAF1, NBAS, NBEAL1, NBEAL2, NBN, NCF1, NCF2, NCF4, NCKAP1L, NCOA6, NCOR2, NCR3, NCSTN, NDUFAF7, NECTIN1, NEUROG3, NF1, NFAT5, NFE2L2, NFIL3, NFKB1, NFKB2, NFKBIA, NHEJ1, NHP2, NIT1, NKX2-5, NLRC4, NLRP1, NLRP12, NLRP3, NLRP6, NME8, NOD2, NOL6, NOP10, NOS2, NPC1, NR1H2, NRAS, NRP2, NSMCE2, NSMCE3, NUP214, NUP88, NXPE3, OAS1, OAS2, OAS3, OCLN, ODAD1, ODAD2, ODC1, OFD1, OR4C5, OR8U1, ORAI1, ORC3, OSBPL5, OSTM1, OTUD6B, OTULIN, P3H4, PADI4, PALB2, PALS1, PARN, PARP1, PARP14, PAX1, PAX5, PCCA, PCCB, PDCD1, PDE4A, PDGFRA, PEDS1, PEPD, PGM3, PHB1, PHB2, PI4KA, PIDD1, PIGA, PIK3CD, PIK3CG, PIK3R1, PITRM1, PKD1L3, PLCG2, PLEKHA4, PLEKHM1, PLG, PLSCR1, PMM2, PMS2, PNP, PNPLA2, POLA1, POLD1, POLD2, POLE, POLE2, POLR3A, POLR3C, POLR3F, POMP, POT1, PPP1CB, PPP1R15A, PQBP1, PRAM1, PRDM16, PRF1, PRG4, PRICKLE4, PRKACG, PRKCD, PRKDC, PRKRA, PROB1, PROC, PROM1, PROS1, PRR14, PRSS1, PSD2, PSEN1, PSENEN, PSMA3, PSMB10, PSMB4, PSMB8, PSMB9, PSMD3, PSMG2, PSORS1C2, PSTPIP1, PTCH2, PTEN, PTPN11, PTPN2, PTPN7, PTPRC, PTX3, PUS1, PVR, PYCARD, QRFPR, RAB27A, RAB2A, RAB3IL1, RAC2, RAD50, RAD51, RAD51AP2, RAD51C, RAD52, RAF1, RAG1, RAG2, RANBP2, RAP1A, RAP1B, RASA2, RASGRP1, RAVER1, RB1, RB1CC1, RBCK1, RBM45, RBM8A, RC3H1, RCOR2, RCSD1, RECQL4, REL, RELA, RELB, RFWD3, RFX5, RFXANK, RFXAP, RHOH, RIGI, RINL, RIPK1, RIT1, RNASEH2A, RNASEH2B, RNASEH2C, RNASEL, RNF113A, RNF168, RNF31, ROBO1, RORC, RPAIN, RPGR, RPL10, RPL11, RPL15, RPL18, RPL19, RPL24, RPL26, RPL27, RPL35A, RPL36, RPL5, RPL9, RPS10, RPS14, RPS15, RPS15A, RPS17, RPS19, RPS24, RPS26, RPS27, RPS27A, RPS28, RPS29, RPS6, RPS7, RPSA, RRAS, RSPH1, RSPH3, RSPH4A, RSPH9, RTEL1, RUNX1, SAMD9, SAMD9L, SAMHD1, SAMSN1, SAR1B, SARDH, SBDS, SBF2, SCARB1, SCN4A, SCN5A, SCO2, SDC1, SDSL, SEC23B, SEC31B, SEC61A1, SELPLG, SEMA3E, SERINC3, SERINC5, SERPINA1, SERPING1, SFTPD, SGPL1, SH2D1A, SH3BP2, SH3KBP1, SHC2, SHOC2, SI, SIAE, SIGIRR, SIGLEC6, SKIC2, SKIC3, SLAMF6, SLC10A2, SLC11A1, SLC13A4, SLC16A8, SLC19A2, SLC1A5, SLC20A2, SLC22A31, SLC25A38, SLC26A3, SLC29A3, SLC2A1, SLC2A13, SLC2A5, SLC35A1, SLC35C1, SLC37A4, SLC39A4, SLC39A7, SLC46A1, SLC47A1, SLC4A2, SLC5A1, SLC5A9, SLC6A19, SLC6A20, SLC6A5, SLC7A7, SLC9A3, SLFN12, SLFN12L, SLFN14, SLX4, SMAD3, SMARCA2, SMARCA4, SMARCAL1, SMARCB1, SMARCC1, SMARCC2, SMARCD1, SMARCD2, SMARCD3, SNX10, SOCS1, SOS1, SOS2, SP100, SP110, SPAG1, SPINK5, SPINT2, SPMIP4, SPNS3, SPPL2A, SPRED1, SRC, SRP54, SRP72, SSH3, STAT1, STAT2, STAT3, STAT4, STAT5B, STAT6, STEAP2, STIM1, STING1, STK17B, STK36, STK4, STN1, STPG2, STX11, STX3, STXBP2, STXBP3, SUGP2, SULT1C3, SUMO1, SURF6, SYNJ1, TAC4, TAFAZZIN, TAOK2, TAP1, TAP2, TAPBP, TAPT1, TAS2R8, TASP1, TBC1D10B, TBC1D2B, TBK1, TBX1, TBX21, TCF3, TCIRG1, TCN2, TCP11L1, TERF2, TERF2IP, TERT, TES, TFRC, TGFB1, TGFBR1, TGFBR2, THBD, THBS3, THPO, THRA, THRB, TICAM1, TIMM50, TINF2, TIRAP, TLR2, TLR3, TLR4, TLR7, TMC6, TMC8, TMEM181, TMEM65, TMPRSS11A, TMPRSS2, TMPRSS4, TNF, TNFAIP3, TNFRSF11A, TNFRSF13B, TNFRSF13C, TNFRSF1A, TNFRSF4, TNFRSF6B, TNFRSF9, TNFSF10, TNFSF11, TNFSF12, TNIP1, TONSL, TOP2B, TP53, TP63, TPP1, TPP2, TRADD, TRAF3, TRAF3IP2, TREX1, TRIB3, TRIM22, TRIM46, TRMT1, TRNT1, TSPAN14, TSPYL1, TSR2, TTC22, TTC7A, TUBB1, TUBGCP3, TULP2, TYK2, UBE2T, UBE2V1, UGGT2, UGT2A1, UGT2A2, UNC119, UNC13C, UNC13D, UNC45A, UNC5CL, UNC93B1, UNG, USB1, USP18, USP24, USP36, VAV1, VPS13B, VPS45, VPS4A, VSIG4, VTN, WAS, WDR1, WDR41, WIPF1, WRAP53, WSCD1, XCR1, XIAP, XK, XRCC2, ZAP70, ZBTB1, ZBTB11, ZBTB24, ZBTB47, ZC3HAV1, ZC3HC1, ZCCHC8, ZFHX3, ZFP36, ZFP64, ZKSCAN1, ZMYND10, ZNF212, ZNF34, ZNF341, ZNF543, ZNF606, ZNF837

Column: 41598_2024_70514_MOESM1_ESM.xlsx-S1-Unnamed_1
Genes (1158): ABCA7, ABCB7, ABCB8, ABCG5, ABCG8, ABI3, ABO, ACD, ACE, ACE2, ACP5, ACTB, ACTG1, ACTL6A, ACTL6B, ACTN1, ADA, ADA2, ADAM17, ADAMTS1, ADAMTS13, ADAMTS15, ADAMTS3, ADAMTSL4, ADAR, ADCY4, ADIPOQ, ADIPOR1, ADIPOR2, AGBL2, AGT, AGTPBP1, AICDA, AIM2, AIRE, AK2, AK5, ALAS2, ALDH7A1, ALG6, ALOXE3, ALPI, ANAPC4, ANGPT1, ANKAR, ANKK1, ANKRD11, ANKRD26, ANKZF1, ANPEP, ANTXRL, AP1S3, AP3B1, AP3D1, APOA1, APOA2, APOE, APOL1, AQP3, ARHGAP31, ARHGEF1, ARHGEF38, ARID1B, ARL11, ARPC1B, ASAH1, ASZ1, ATAD5, ATF3, ATG16L1, ATG5, ATM, ATN1, ATP11A, ATP5PO, ATP6AP1, ATR, ATRX, B2M, B4GALNT3, BACH2, BAIAP2L2, BCAR1, BCL10, BCL11A, BCL11B, BCO1, BECN1, BLK, BLM, BLNK, BLOC1S3, BLOC1S6, BRAF, BRCA1, BRCA2, BRF2, BRIP1, BTF3, BTK, BTN2A1, BUD13, C1QA, C1QB, C1QBP, C1QC, C1QTNF6, C1R, C1S, C2, C2orf42, C3, C3AR1, C4A, C4B, C4BPA, C4BPB, C5, C5AR1, C5AR2, C6, C7, C8A, C8B, C8G, C8orf48, C9, CACHD1, CALCR, CARD11, CARD14, CARD8, CARD9, CARMIL2, CASP1, CASP10, CASP3, CASP8, CAVIN1, CBL, CC2D2A, CCBE1, CCDC107, CCDC39, CCDC40, CCDC60, CCHCR1, CCL2, CCL3L1, CCL5, CCND1, CCNK, CCNO, CCPG1, CCR2, CCR3, CCR5, CCR7, CCR9, CCT8, CD14, CD19, CD207, CD209, CD244, CD247, CD27, CD28, CD3D, CD3E, CD3G, CD4, CD40, CD40LG, CD46, CD55, CD59, CD70, CD79A, CD79B, CD81, CD8A, CD93, CDAN1, CDC42, CDCA7, CDIN1, CDK9, CDKN2A, CDYL, CEBPA, CEBPE, CENPF, CEP97, CES2, CFAP161, CFAP298, CFAP300, CFAP65, CFAP69, CFB, CFD, CFH, CFHR1, CFHR2, CFHR3, CFHR4, CFHR5, CFI, CFP, CFTR, CH25H, CHD7, CHEK2, CHRND, CIB1, CIITA, CILP, CIMAP2, CLCN7, CLEC2D, CLEC4M, CLEC7A, CLPB, CLU, CMPK2, COG6, COL7A1, COL9A3, COLEC11, COPA, CORO1A, CPT2, CPXM2, CR1, CR2, CRAMP1, CREBBP, CRP, CSF2RA, CSF2RB, CSF3R, CTC1, CTLA4, CTNNBL1, CTPS1, CTSB, CTSC, CTSL, CX3CR1, CXADR, CXCL8, CXCR2, CXCR3, CXCR4, CXCR6, CYBA, CYBB, CYBC1, CYCS, CYP27A1, CYP2B6, CYP3A43, CYP4F8, DAG1, DBR1, DCDC1, DCLRE1B, DCLRE1C, DDX1, DDX11, DDX41, DEF6, DEFA1, DGAT1, DGKE, DHFR, DHX58, DIAPH1, DICER1, DIPK2B, DISP3, DKC1, DLX3, DMBT1, DMD, DMXL1, DNAAF1, DNAAF11, DNAAF19, DNAAF2, DNAAF3, DNAAF4, DNAAF5, DNAAF6, DNAH1, DNAH11, DNAH5, DNAH9, DNAI1, DNAI2, DNAI4, DNAJC21, DNAL1, DNASE1L3, DNASE2, DNMT3B, DOCK2, DOCK8, DOP1B, DPP4, DPP7, DPP9, DRC1, DRC2, DRC4, DSCAM, DSG1, DSG2, DTNBP1, DUOX2, DUS2, EFL1, EFNA4, EGFR, EIF2AK3, EIF3M, ELANE, ELF5, EMC9, ENPP7, ENTPD2, EP300, EPCAM, EPG5, EPO, ERAP2, ERBIN, ERCC2, ERCC3, ERCC4, ERCC6L2, ESPN, ETV6, EXTL3, F11, F12, F13A1, F13B, F5, F7, F8, F9, FAAP100, FAAP24, FADD, FANCA, FANCB, FANCC, FANCD2, FANCE, FANCF, FANCG, FANCI, FANCL, FANCM, FAS, FASLG, FAT4, FBLN2, FBRS, FBRSL1, FCER2, FCGR2A, FCGR3A, FCHO1, FCMR, FCN1, FCN2, FCN3, FERMT1, FERMT3, FEZ1, FGA, FGB, FGFR4, FLG, FLI1, FLNA, FLNB, FOLR1, FOXI3, FOXM1, FOXN1, FOXP3, FOXP4, FPR1, FPR2, FRY, FSD2, FURIN, FUT2, FYB1, FYCO1, G6PC1, G6PC3, G6PD, GALNT5, GAS2L2, GATA1, GATA2, GBA1, GC, GFI1, GFI1B, GIGYF1, GINS1, GLRX5, GNA12, GNAQ, GNE, GOLGA3, GON4L, GP1BA, GP1BB, GP9, GPATCH3, GPR183, GRIP2, GTF2E2, GTF2H5, GUCY2C, HAVCR1, HAVCR2, HAX1, HBB, HDAC6, HELLS, HFE, HHATL, HIP1, HLA-A, HLA-B, HLA-C, HLA-DPB1, HLA-DQA1, HLA-DQB1, HLA-DRB1, HLA-G, HMOX1, HNF1A, HNF1B, HNRNPA1, HNRNPK, HORMAD2, HOXA11, HPS1, HPS3, HPS4, HPS5, HPS6, HRAS, HSD17B14, HSPA5, HSPA9, HTR2A, HTRA2, HTRA3, HYDIN, HYOU1, IARS1, ICAM1, ICAM5, ICOS, ICOSLG, IDE, IFIH1, IFITM3, IFNA1, IFNA10, IFNAR1, IFNAR2, IFNE, IFNG, IFNGR1, IFNGR2, IFNL3, IFNL4, IGLL1, IKBKB, IKBKG, IKZF1, IL10, IL10RA, IL10RB, IL12B, IL12RB1, IL12RB2, IL17A, IL17F, IL17RA, IL17RC, IL18, IL18BP, IL1RN, IL2, IL21, IL21R, IL23R, IL2RA, IL2RB, IL2RG, IL3, IL36RN, IL38, IL4, IL4R, IL6, IL6R, IL6ST, IL7, IL7R, IL9, ILF3, INO80, INSR, INVS, IRAK1, IRAK4, IRF1, IRF2, IRF2BP2, IRF3, IRF4, IRF5, IRF7, IRF8, IRF9, IRGM, ISG15, ITCH, ITGA2, ITGA2B, ITGA8, ITGAL, ITGAM, ITGAV, ITGB2, ITGB3, ITK, ITPKB, ITPKC, IVNS1ABP, JAGN1, JAK1, JAK2, JAK3, KANSL1, KANSL1L, KARS1, KCNA5, KDM1A, KDM6A, KHDRBS1, KIAA0319L, KIAA0408, KIF18A, KIF23, KLF1, KLF2, KMT2A, KMT2D, KPRP, KRAS, KRT18, KRTAP5-9, LAMTOR2, LAPTM4B, LAT, LCK, LCT, LDB2, LDLR, LIG1, LIG4, LILRB1, LIPA, LOXL3, LPIN2, LRBA, LRP4, LRRC8A, LTA, LVRN, LY6E, LYN, LYST, LZTFL1, LZTR1, MAD2L2, MAGEC3, MAGT1, MALT1, MAN2B1, MAN2B2, MANBA, MAP2K1, MAP2K2, MAP2K3, MAP3K14, MAP3K15, MAP3K8, MAP6, MAPKBP1, MAPT, MARK1, MASP1, MASP2, MASTL, MAT2A, MBL2, MC2R, MCCD1, MCIDAS, MCM4, MECOM, MED12L, MED13L, MEFV, MET, METTL22, MFN2, MICA, MICB, MIF, MIS12, MLH1, MLKL, MLPH, MOGS, MPL, MPLKIP, MPO, MRAS, MRC1, MRE11, MRTFA, MS4A1, MSH2, MSH6, MSN, MST1R, MTHFD1, MTMR8, MTPAP, MUC3A, MUC5AC, MUC5B, MVK, MX1, MX2, MYD88, MYEOV, MYH9, MYO5A, MYO5B, MYSM1, NACA, NACAD, NAF1, NBAS, NBEAL1, NBEAL2, NBN, NCF1, NCF2, NCF4, NCKAP1L, NCOA6, NCOR2, NCR3, NCSTN, NDUFAF7, NECTIN1, NEUROG3, NF1, NFAT5, NFE2L2, NFIL3, NFKB1, NFKB2, NFKBIA, NHEJ1, NHP2, NIT1, NKX2-5, NLRC4, NLRP1, NLRP12, NLRP3, NLRP6, NME8, NOD2, NOL6, NOP10, NOS2, NPC1, NR1H2, NRAS, NRP2, NSMCE2, NSMCE3, NUP214, NUP88, NXPE3, OAS1, OAS2, OAS3, OCLN, ODAD1, ODAD2, ODC1, OFD1, OR4C5, OR8U1, ORAI1, ORC3, OSBPL5, OSTM1, OTUD6B, OTULIN, P3H4, PADI4, PALB2, PALS1, PARN, PARP1, PARP14, PAX1, PAX5, PCCA, PCCB, PDCD1, PDE4A, PDGFRA, PEDS1, PEPD, PGM3, PHB1, PHB2, PI4KA, PIDD1, PIGA, PIK3CD, PIK3CG, PIK3R1, PITRM1, PKD1L3, PLCG2, PLEKHA4, PLEKHM1, PLG, PLSCR1, PMM2, PMS2, PNP, PNPLA2, POLA1, POLD1, POLD2, POLE, POLE2, POLR3A, POLR3C, POLR3F, POMP, POT1, PPP1CB, PPP1R15A, PQBP1, PRAM1, PRDM16, PRF1, PRG4, PRICKLE4, PRKACG, PRKCD, PRKDC, PRKRA, PROB1, PROC, PROM1, PROS1, PRR14, PRSS1, PSD2, PSEN1, PSENEN, PSMA3, PSMB10, PSMB4, PSMB8, PSMB9, PSMD3, PSMG2, PSORS1C2, PSTPIP1, PTCH2, PTEN, PTPN11, PTPN2, PTPN7, PTPRC, PTX3, PUS1, PVR, PYCARD, QRFPR, RAB27A, RAB2A, RAB3IL1, RAC2, RAD50, RAD51, RAD51AP2, RAD51C, RAD52, RAF1, RAG1, RAG2, RANBP2, RAP1A, RAP1B, RASA2, RASGRP1, RAVER1, RB1, RB1CC1, RBCK1, RBM45, RBM8A, RC3H1, RCOR2, RCSD1, RECQL4, REL, RELA, RELB, RFWD3, RFX5, RFXANK, RFXAP, RHOH, RIGI, RINL, RIPK1, RIT1, RNASEH2A, RNASEH2B, RNASEH2C, RNASEL, RNF113A, RNF168, RNF31, ROBO1, RORC, RPAIN, RPGR, RPL10, RPL11, RPL15, RPL18, RPL19, RPL24, RPL26, RPL27, RPL35A, RPL36, RPL5, RPL9, RPS10, RPS14, RPS15, RPS15A, RPS17, RPS19, RPS24, RPS26, RPS27, RPS27A, RPS28, RPS29, RPS6, RPS7, RPSA, RRAS, RSPH1, RSPH3, RSPH4A, RSPH9, RTEL1, RUNX1, SAMD9, SAMD9L, SAMHD1, SAMSN1, SAR1B, SARDH, SBDS, SBF2, SCARB1, SCN4A, SCN5A, SCO2, SDC1, SDSL, SEC23B, SEC31B, SEC61A1, SELPLG, SEMA3E, SERINC3, SERINC5, SERPINA1, SERPING1, SFTPD, SGPL1, SH2D1A, SH3BP2, SH3KBP1, SHC2, SHOC2, SI, SIAE, SIGIRR, SIGLEC6, SKIC2, SKIC3, SLAMF6, SLC10A2, SLC11A1, SLC13A4, SLC16A8, SLC19A2, SLC1A5, SLC20A2, SLC22A31, SLC25A38, SLC26A3, SLC29A3, SLC2A1, SLC2A13, SLC2A5, SLC35A1, SLC35C1, SLC37A4, SLC39A4, SLC39A7, SLC46A1, SLC47A1, SLC4A2, SLC5A1, SLC5A9, SLC6A19, SLC6A20, SLC6A5, SLC7A7, SLC9A3, SLFN12, SLFN12L, SLFN14, SLX4, SMAD3, SMARCA2, SMARCA4, SMARCAL1, SMARCB1, SMARCC1, SMARCC2, SMARCD1, SMARCD2, SMARCD3, SNX10, SOCS1, SOS1, SOS2, SP100, SP110, SPAG1, SPINK5, SPINT2, SPMIP4, SPNS3, SPPL2A, SPRED1, SRC, SRP54, SRP72, SSH3, STAT1, STAT2, STAT3, STAT4, STAT5B, STAT6, STEAP2, STIM1, STING1, STK17B, STK36, STK4, STN1, STPG2, STX11, STX3, STXBP2, STXBP3, SUGP2, SULT1C3, SUMO1, SURF6, SYNJ1, TAC4, TAFAZZIN, TAOK2, TAP1, TAP2, TAPBP, TAPT1, TAS2R8, TASP1, TBC1D10B, TBC1D2B, TBK1, TBX1, TBX21, TCF3, TCIRG1, TCN2, TCP11L1, TERF2, TERF2IP, TERT, TES, TFRC, TGFB1, TGFBR1, TGFBR2, THBD, THBS3, THPO, THRA, THRB, TICAM1, TIMM50, TINF2, TIRAP, TLR2, TLR3, TLR4, TLR7, TMC6, TMC8, TMEM181, TMEM65, TMPRSS11A, TMPRSS2, TMPRSS4, TNF, TNFAIP3, TNFRSF11A, TNFRSF13B, TNFRSF13C, TNFRSF1A, TNFRSF4, TNFRSF6B, TNFRSF9, TNFSF10, TNFSF11, TNFSF12, TNIP1, TONSL, TOP2B, TP53, TP63, TPP1, TPP2, TRADD, TRAF3, TRAF3IP2, TREX1, TRIB3, TRIM22, TRIM46, TRIM69, TRMT1, TRNT1, TSPAN14, TSPYL1, TSR2, TTC22, TTC7A, TUBB1, TUBGCP3, TULP2, TYK2, UBE2T, UBE2V1, UGGT2, UGT2A1, UGT2A2, UNC119, UNC13C, UNC13D, UNC45A, UNC5CL, UNC93B1, UNG, USB1, USP18, USP24, USP36, VAV1, VPS13B, VPS45, VPS4A, VSIG4, VTN, WAS, WDR1, WDR41, WIPF1, WRAP53, WSCD1, WWTR1, XCR1, XIAP, XK, XRCC2, ZAP70, ZBTB1, ZBTB11, ZBTB24, ZBTB47, ZC3HAV1, ZC3HC1, ZCCHC8, ZFHX3, ZFP36, ZFP64, ZKSCAN1, ZMYND10, ZNF212, ZNF34, ZNF341, ZNF543, ZNF606, ZNF837

Column: 41598_2024_70514_MOESM1_ESM.xlsx-S2-Unnamed_4
Genes (136): ABCA7, ACE, ADA2, ADAMTS13, AIRE, ALOXE3, ANKAR, ANTXRL, ATP5PO, B4GALNT3, BLM, BRCA2, C1QA, C3AR1, C6, C7, C8B, C9, CASP10, CC2D2A, CD207, CD209, CDAN1, CENPF, CFAP69, CFD, CFI, CFTR, CHEK2, CHRND, CIB1, CILP, CIMAP2, CLPB, COG6, COL7A1, COL9A3, CPT2, CYP4F8, DCDC1, DDX11, DGKE, DMBT1, DMXL1, DNAAF19, DNAH1, DNAH11, DNAH5, DNAH9, DOCK8, DSG2, DUOX2, ELANE, ENTPD2, ERCC2, F11, F13B, F7, FANCA, FANCL, FCN2, FLG, FYCO1, G6PD, GNE, HBB, HLA-A, HLA-C, HLA-DQA1, HLA-DQB1, HLA-DRB1, HPS1, ICOSLG, IDE, IGLL1, IL10RB, IL36RN, IRF5, ITGA8, ITGAV, JAK3, LCT, LDLR, LIG4, LIPA, LVRN, LYST, LZTR1, MAN2B2, MEFV, MPL, MUC5AC, MUC5B, MVK, MYD88, NEUROG3, NF1, NIT1, NLRP1, NPC1, ODAD1, PADI4, PIDD1, PLG, PMS2, PROC, PROM1, RAD50, RAD51AP2, RAG2, RBCK1, RECQL4, RINL, SAMSN1, SBDS, SCN4A, SCN5A, SEC23B, SERINC5, SERPINA1, SGPL1, SI, SLC37A4, SLC6A20, SLC6A5, SLX4, STING1, STK36, TAP2, TMC6, TNFRSF13B, TNFRSF1A, TONSL, UNC13D, VPS13B, ZNF212

Column: 41598_2024_70514_MOESM1_ESM.xlsx-S3-Unnamed_6
Genes (275): ABCB8, ABCG5, ABO, ACE, ACP5, ACTL6B, ADAMTS1, ADAMTS3, ADAMTSL4, ADAR, AGTPBP1, AK2, ALDH7A1, ANAPC4, ANGPT1, ANKRD11, ANKZF1, ANPEP, AP3B1, ARHGEF1, ARHGEF38, ARID1B, ARPC1B, ASZ1, ATN1, ATP11A, B4GALNT3, BCAR1, BCL10, BRCA2, C1QBP, C3, C5, CARD14, CASP10, CC2D2A, CCBE1, CCDC60, CD19, CD70, CD79A, CDAN1, CDCA7, CEBPA, CENPF, CFAP69, CFB, CFD, CFHR1, CFHR2, CFI, CFTR, CH25H, CIB1, CIITA, CILP, CLU, COL7A1, CPXM2, CREBBP, CSF2RB, CTC1, CTNNBL1, DCDC1, DCLRE1B, DDX41, DEF6, DGKE, DIAPH1, DISP3, DMBT1, DMD, DMXL1, DNAAF3, DNAAF5, DNAH1, DNAH5, DNAI2, DNAI4, DOCK8, DOP1B, DPP9, EIF3M, ENPP7, ENTPD2, EP300, EPG5, ERCC6L2, ESPN, ETV6, F12, F13B, FAAP100, FANCA, FANCC, FANCE, FANCI, FAT4, FBRS, FCN1, FCN2, FCN3, FGA, FGFR4, FLG, FLNA, FLNB, FRY, FYCO1, GAS2L2, GIGYF1, GOLGA3, GON4L, GRIP2, HLA-A, HLA-DQA1, HLA-DQB1, HNF1B, HPS1, HSPA9, HTRA2, HYDIN, ICAM5, IDE, IFIH1, IFNGR2, IL10RB, IL12RB1, IL17RC, INO80, IRF2, IRF5, IRGM, ITGA2, ITGA8, ITGAM, ITGAV, ITPKB, JAK3, KARS1, KCNA5, KMT2D, KPRP, LDLR, LIG1, LIG4, LRBA, LRP4, LVRN, LYST, LZTR1, MAPKBP1, MASP1, MASP2, MASTL, MBL2, MCM4, MECOM, MEFV, MRE11, MSH2, MTHFD1, MUC5B, MX1, MX2, MYO5B, MYSM1, NACA, NACAD, NBAS, NBEAL1, NBEAL2, NCKAP1L, NCSTN, NDUFAF7, NF1, NFKB2, NIT1, NLRC4, NOS2, NUP214, OAS3, ODAD2, OTUD6B, OTULIN, PARP1, PAX1, PDE4A, PDGFRA, PGM3, PHB1, PI4KA, PIK3CD, PKD1L3, POLD1, POLE, POLR3A, PRDM16, PRKCD, PRKDC, PRKRA, PROC, PROS1, PRR14, PTPN11, PVR, QRFPR, RAD50, RAG2, RANBP2, RASGRP1, RAVER1, RB1CC1, RBCK1, RCOR2, RCSD1, RECQL4, RINL, RNASEH2A, RNF168, ROBO1, RPGR, RPL18, RPS7, RSPH1, RUNX1, SAMD9L, SAR1B, SEC23B, SEC31B, SEMA3E, SKIC2, SKIC3, SLC26A3, SLC47A1, SLC6A19, SLC6A5, SLFN12, SMARCA4, SMARCD2, SNX10, SOS1, SPINK5, SRC, STK36, TAP2, TBX1, TCIRG1, TCP11L1, TERF2IP, THBD, THPO, TMPRSS4, TNFRSF11A, TNFRSF13B, TONSL, TOP2B, TPP1, UGGT2, UNC119, UNC13C, UNC93B1, UNG, USP24, USP36, VPS13B, VPS45, VPS4A, WAS, ZBTB47, ZC3HAV1, ZC3HC1, ZFP36, ZFP64, ZNF837

Column: 41598_2024_70514_MOESM1_ESM.xlsx-S4-Unnamed_6
Genes (14): CASP10, CHEK2, CHRND, COL7A1, COL9A3, DSG2, HBB, LDLR, LZTR1, MUC5B, PROC, SCN5A, SLC6A5, TNFRSF1A
